Source: Rummagene, which extracts columns of genes from supplementary tables. Genes are given as human symbols even where the study used another organism, and not in the table's order.

Genes (18): NCAM1, CD34, LAMP1, TNFRSF14, IDO1, TNFSF18, KLRF1, CD70, CD80, ICOSLG, TNFRSF10B, NT5E, CD58, CD86, KLRD1, CD47, KLRK1, CD40LG
Column: main.nxml--Target_protein
Caption: different immune-related molecules using flow cytometry (Figure 1, A). Among the 56 immune-related molecules (**Table 1**)  List of Immune-related Molecules of Human Macrophages Analyzed by Flow CytometryCD39CD163CD206CTLA-4CX3CR1HLA-A, B, CHLA-DRPD-L1CD155CD38CD69CD62LCD161CD40DDR1CD44CCR6CXCR6CCR2CCR1I-CAMCCR5MHC ⅡCCL2CCR7HLA-EMICA&BPD-L2

Genes (23): CD38, CCR1, CCL2, CD69, CD163, CXCR6, CD44, CX3CR1, CD274, MRC1, PDCD1LG2, CD40, PVR, DDR1, CCR5, CCR7, KLRB1, HLA-E, CCR2, ENTPD1, CCR6, SELL, CTLA4
Column: main.nxml--Target_protein_1

Paper: PMC9424593
